Paper: PMC9738315
Gene lists read by software from the paper's tables and supplementary files (Rummagene). Names were converted to human gene symbols, whatever the organism studied; row order is not kept.

Column: cells-11-03905.pdf-0-Genes
Genes (24): PMAIP1, FTO, IGF2BP2, TRAP1, IGF2BP3, ALKBH5, RBMX, HNRNPC, METTL14, PHLDA1, YTHDC1, METTL3, HNRNPA2B1, IGF2BP1, RBM15, PIDD1, YTHDF3, YTHDC2, WTAP, GAPDH, YTHDF2, PRRC2A, YTHDF1, FMR1
